Paper: PMC5370368
Source: Rummagene, which extracts columns of genes from supplementary tables. Genes are given as human symbols even where the study used another organism, and not in the table's order.

Column: jba-05-04-631.nxml--Gene
Caption: When the MAFs of the SNPs were compared between the IGD and control groups, **2**  SNPs with statistically different (p < .05) MAFs between Internet gaming disorder patients and normal control subjectsNTRK3GABBR2NGFRZFP91-CNTFDDCMYO5BCSMD2NOS1HTR1BCACNA1CNTRK2CARTPTGALTDO2NPYDACT1ANKK1HTR1ACHRNA4PPARGC1BSLC18A1
Genes (20): ANKK1, CACNA1C, CARTPT, CHRNA4, CSMD2, DACT1, DDC, GABBR2, GAL, HTR1A, HTR1B, MYO5B, NGFR, NOS1, NPY, NTRK2, NTRK3, PPARGC1B, SLC18A1, TDO2
